Paper: PMC9592404
Gene lists read by software from the paper's tables and supplementary files (Rummagene). Names were converted to human gene symbols, whatever the organism studied; row order is not kept.

Column: medi-101-e31065.nxml--UP-Gene_ID; medi-101-e31065.nxml--Symbol_ID
Caption: ATB, LTBI, and HC groups (Fig. 1). As shown in Figure 1, PC1 represented 1**3**  Differential expression of mRNAs between each groupsRPL13AEPHB6ZNF324MCRIP1TBRG4PRKCERUNX3USP12FYTTD1SYTL3ZNF554NDOR1TESK2SLC7A6WDR45
Genes (9): AGMO ANKRD18B ANOS1 AS3MT CLRN1 EHF FAM47E-STBD1 SPIC TMT1B

Column: medi-101-e31065.nxml--Down-Gene_ID; medi-101-e31065.nxml--Symbol
Genes (15): EPHB6 FASTKD4 FYTTD1 MCRIP1 NDOR1 PRKCE RPL13A RUNX3 SLC7A6 SYTL3 TESK2 USP12 WDR45 ZNF324 ZNF554
